Paper: PMC9551067
Source: Rummagene, which extracts columns of genes from supplementary tables. Genes are given as human symbols even where the study used another organism, and not in the table's order.

Column: 41467_2022_33365_MOESM7_ESM.xlsx-Fast_vs_Slow_met_L-Supplementary_Data_4_Fast_Metastasis_vs_Slower_Metastasis_in_L
Caption: based on the gene expression data of the L and TIME-L ROIs (Supplementary Data **4**)  Supplementary Data 4
Genes (20): FADS2 H3-4 ATP11A CYP2W1 STUM ADGRB1 CST1 SUPT7L SLC2A1 CCDC13 SLC22A31 ADGRD1 S100A11 CSTB NDRG1 CNTLN KCNJ9 SAT1 CADM1 ADRB1

Column: 41467_2022_33365_MOESM7_ESM.xlsx-Fast_vs_Slow_met_LB-Supplementary_Data_4_DEGs_in_Fast_metastasized_LB_vs_slow_metastasized_LB
Caption: based on the gene expression data of the L and TIME-L ROIs (Supplementary Data **4**)  Supplementary Data 4
Genes (31): H3C10 FABP3 PON3 H4C12 ZCCHC12 SOD3 NDNF SFTA2 POLR3H MMP14 H2BC8 PLIN2 H2AC8 CCL20 H1-5 ALOX15B TKT C4BPA SERPINE1 EIF4EBP1 LMO3 BHMT2 ADGRD1 SLC26A9 TFCP2L1 EPHX1 ITGA5 ATP11A TIMP3 GPC4 ACSL5

Column: 41467_2022_33365_MOESM7_ESM.xlsx-Fast_vs_Slow_met_b-TME-Supplementary_Data_4_DEGs_in_TME_hosting_Earlier_Metastasis_vs_TME_hosting_Later_Metastasis
Caption: based on the gene expression data of the L and TIME-L ROIs (Supplementary Data **4**)  Supplementary Data 4
Genes (46): COL1A2 MBP LUM MT3 MAOB TUBB2B GPRC5B NNMT CRYAB SLC1A3 PTPRZ1 FN1 ITM2C COL1A1 TUBB4A TTYH1 DCN ATP1B2 FGF1 PMP2 DTNA ACTA2 GPM6B CHI3L1 THBS2 AQP4 TSPAN7 COL5A1 COL6A2 MGP GFAP SERPINA3 POSTN S100A1 S100B SNAP25 PCSK1N IGFBP4 MYL9 SLC1A2 NTRK2 CLU FAM107A PLP1 COL6A3 COL3A1

Column: 41467_2022_33365_MOESM7_ESM.xlsx-Fast_vs_Slow_met_TIME-L-Supplementary_Data_4_TIME-L_hosting_Fast_Metastasis_vs_Slow_Metastasis
Caption: based on the gene expression data of the L and TIME-L ROIs (Supplementary Data **4**)  Supplementary Data 4
Genes (26): GNAI2 GATA5 NETO1 COL6A1 DOHH TGFBR2 CCDC200 HAS1 COL4A2 ARPC1B TNC DLL4 NPAS3 NLRP4 H2AC8 HSPG2 S100A4 TMSB4X COL15A1 CAPN13 TEX50 APLP2 SYNPO SRARP FSTL1 FZD5
